Source: Rummagene, which extracts columns of genes from supplementary tables. Genes are given as human symbols even where the study used another organism, and not in the table's order.

Genes (6): CAV2 KCNJ1 LAMA4 PTP4A3 SFRP1 TCF21
Column: pone.0078452.s010.xlsx-Foglio1-Gene
Caption: 1 and 2. Table 3 summarizes the main functions of the genes analyzed, and **Table S10**  Biological functions and networks associated to PTP4A3, CAV2, LAMA4, KCNJ1, SFRP1 and TCF21 as resulted by IPA analysis. (XLSX)  Click here for additional data file

Genes (112): ACHE ACVRL1 AKAP9 AMOTL1 APOL4 ATR BRD8 CASP8 CCDC14 CD79B CERS5 CHFR CLSTN1 CRHR1 CTNNA1 DAB2 DARS1 DDX55 DYRK1A E2F7 EIF4G3 ENKUR ENOX2 EPB41L2 EPSTI1 ESYT1 FAM53C FAP FBXO6 FCHO1 FDXR FES FUT8 GALNT12 GTPBP4 HDAC9 HMGXB4 INSIG1 JAKMIP1 KATNA1 KLHDC4 KLHDC8A LAMP2 LIMK2 LRR1 LRRC20 LRRFIP2 MAP2 MAX ME1 MFF MICALL2 MIF4GD MORF4L2 MYNN NANS NCALD NEK11 NLN NUF2 ODF2 OPN3 OS9 PADI1 PALM2AKAP2 PBX3 PHF20 PLBD1 PLEKHA4 POLA1 POLL POLR2D PPIP5K2 PRKRIP1 PTPRF RAB31 RAD51 RBFOX2 RBL1 RRP12 RSU1 RTN2 RUFY1 RYR1 SDCCAG8 SEC14L2 SELENOV SEMA4A SNX7 SPECC1 SPG11 SRPK2 SRSF4 SS18 STAB1 SYK TBC1D20 TBC1D23 TM2D3 TMEM62 TTF2 UBXN11 UCK2 VAV1 VIRMA VMP1 XYLT2 YARS1 ZNF3 ZNF551 ZNF75A ZYX
Column: pone.0078452.s004.xlsx-Table_S4-Gene
Caption: skip event in 118 genes and 132 normal-associated exon inclusion events in 119 genes (**Tables S4-S5**)  List of tumor-associated exon inclusion events in ccRCC respect to non-tumoral samples. For each splicing event the genomic coordinates of the skipped, upstream and downstream exons are reported as well as the linear fold change and p-value for the comparison ccRCC vs NT samples for each probeset mapping on the genomic region involved in the splicing event. The value in the columns “InCDS” and “SkipInCDS” indicates if at least one of the exons involved in the splicing events or the skipped exon, respectively, are in the CDS (value = 1) or in the untranslated regions (value = 0). (XLSX)  Click here for additional data file

Genes (108): ABCB8 ABCC8 AFP AKT2 ALG2 ANKMY1 APEH ATXN1 ATXN2 CACNG6 CASK CCDC122 CCDC81 CDADC1 CELF1 CLCN6 CNOT6 CNTFR COL4A6 CORIN CSPP1 CTNND1 CTNND2 DHX35 DHX40 DNAI1 DOK7 DYNC1LI2 EIF4G1 ENOX1 EPN3 ESR1 FBXO44 FLACC1 FOXP4 FOXR1 FUZ GGT5 GLS2 GUF1 GYPB HSD17B14 IFT88 INPP5J IQCE JMJD7-PLA2G4B KANSL3 KIF9 KLF2 LOXHD1 MAK MAP9 MAPK10 MFF MFN2 MMAB MPST MTA3 MUC4 MYO1A MYOM1 NUMB OSBPL8 P2RX2 PARD3 PHF23 PHF7 PITPNM3 PLCH2 POMT1 PPM1B PSMD12 PUM1 RIMS1 SEC31B SESN2 SH3GLB2 SIRT3 SLC25A3 SLC26A5 SLC38A3 SLC39A9 SLC6A2 SLC6A4 SLC6A9 SNCAIP SNTG1 SPATA22 TACC2 TARBP2 TDRD1 TEX261 TMEM130 TRIM54 TRIP4 TRMU TRO TRPM4 TXNRD2 UQCC1 WDR20 WDR25 WDR59 XPA ZMYND11 ZNF197 ZNF256 ZNF410
Column: pone.0078452.s005.xlsx-Table_S5-Gene
Caption: List of normal-associated exon inclusion events in ccRCC respect to non-tumoral samples. For each splicing event the genomic coordinates of the skipped, upstream and downstream exons are reported as well as the linear fold change and p-value for the comparison ccRCC vs NT samples for each probeset mapping on the genomic region involved in the splicing event. The value in the columns “InCDS” and “SkipInCDS” indicates if at least one of the exons involved in the splicing events or the skipped exon, respectively, are in the CDS (value = 1) or in the untranslated regions (value = 0).(XLSX)  Click here for additional data file

Paper: PMC3806822
